Paper: PMC8659394
Source: Rummagene, which extracts columns of genes from supplementary tables. Genes are given as human symbols even where the study used another organism, and not in the table's order.

Column: main.nxml--Gene
Caption: Specifics primers (Eurogentec, Liège, Belgium) were used at 300 nM and are listed in **Table 3**  The Sequence of Primer Pairs Used for RT-qPCRRPLP0TSG-6HAS1HAS2HAS3Hyal1Hyal2Hyal3Kiaa1199CD44ITIH5LL37
Genes (48): ANO1, APOL6, AREG, BCL10, BCL2L15, BMP4, BTBD3, C1QTNF1, CA2, CASP14, CCN1, CD59, CISH, CTSC, CTSH, CXCL2, DENND4A, DIO2, DUOX2, EGLN3, EGR3, ETS2, FLT1, GCNT3, GLDC, HBEGF, HRH1, KPLCE, KRT16, KRT4, LBH, LGALSL, MAP3K14, MXRA5, NEK6, NELL2, PADI3, PDE6A, POSTN, PTGS2, RASGRP1, RGMB, SLC16A14, SLC26A2, SORL1, ST6GAL1, TNFAIP6, TXN

Column: main.nxml--Unnamed_0
Genes (51): ADGRF1, ARK2C, BANK1, CACNB4, CADPS2, CD40, CRACR2A, CTTNBP2, DCN, DNAJC12, DPY19L2, ELFN1, ELFN2, FOXN4, GCNT1, HOXB7, ID1, IFITM10, IGFBP4, ITLN1, KLK5, KLK8, MAB21L4, MAL, MGMT, MYH14, NFATC4, OLFM4, PLA2G2A, PPP1R1B, PPP1R1C, PRSS21, PRSS23, SLC6A2, SPATC1L, THNSL2, TMEM204, TMPRSS11D, TNFAIP6, TWIST1, ZFHX4, ZNF254, ZNF433, ZNF471, ZNF563, ZNF607, ZNF681, ZNF704, ZNF736, ZNF737, ZNF85

Column: main.nxml--Unnamed_1
Genes (49): ADGRF1, ARK2C, BANK1, CACNB4, CADPS2, CD40, CRACR2A, CTTNBP2, DCN, DNAJC12, DPY19L2, ELFN1, ELFN2, FOXN4, GCNT1, HOXB7, IFITM10, IGFBP4, ITLN1, KLK5, KLK8, MAB21L4, MAL, MGMT, MYH14, NFATC4, OLFM4, PLA2G2A, PPP1R1B, PPP1R1C, PRSS21, PRSS23, SLC6A2, SPATC1L, THNSL2, TMEM204, TMPRSS11D, TNFAIP6, TWIST1, ZFHX4, ZNF254, ZNF433, ZNF471, ZNF563, ZNF607, ZNF681, ZNF704, ZNF736, ZNF85

Column: main.nxml--Gene_Symbol
Genes (8): CAMP, CD44, HAS1, HAS2, HAS3, ITIH5, RPLP0, TNFAIP6
